Paper: PMC7092912
Gene lists read by software from the paper's tables and supplementary files (Rummagene). Names were converted to human gene symbols, whatever the organism studied; row order is not kept.

Column: main.nxml--Substrate
Caption: 6 truncated substrates are determined by HPLC peptide cleavage assay and are listed in **Table 2**  Enzyme cleavage activities of truncated substrate peptidesS12S13S14S15S16S17S18
Genes (5): RPS16 RPS17 RPS18 RPS13 RPS15
